Source: Rummagene, which extracts columns of genes from supplementary tables. Genes are given as human symbols even where the study used another organism, and not in the table's order.

Genes (27): ABCA7, APOE, BIN1, CASS4, CD2AP, CD33, CELF1, CLU, DSG2, EPHA1, FERMT2, HLA-DRB1, HLA-DRB5, INPP5D, MEF2C, MS4A4E, MS4A6A, NME8, PICALM, PTK2B, RIN3, SLC24A4, SORL1, TP53INP1, TREM2, TRIP4, ZCWPW1
Column: v1.xml-Table_3-Gene

Genes (7): ALDH4A1, CCDC85C, IL19, NARS2, NCKAP5, PKNOX2, SDR9C7
Column: v1.xml-Table_4-Unnamed_1

Paper: PMC4486643
